Source: Rummagene, which extracts columns of genes from supplementary tables. Genes are given as human symbols even where the study used another organism, and not in the table's order.

Genes (1009): A4GALT AAGAB AASDH AATF ABAT ABCA1 ABCA13 ABCB5 ABCG2 ABI3BP ABLIM1 ABO ABTB3 ACSL3 ACSS3 ACTG2 ACYP2 ADAM30 ADAMTS12 ADAMTS19 ADAMTS3 ADAMTSL1 ADAMTSL3 ADCY3 ADCY7 ADGB ADGRA2 ADGRB3 ADGRL3 ADGRL4 ADGRV1 ADRA2A ADSS1 AFF1 AFG2A AGAP1 AGMO AGO3 AGTR1 AHCY AHR AHRR AK8 AKAP13 ALDH1A1 ALDH1L2 ALDH5A1 ALG13 ALX4 AMMECR1 AMOTL1 ANAPC4 ANGPTL5 ANK2 ANK3 ANKFN1 ANKRD13C ANKRD27 ANKRD36C ANKRD50 ANKS1B AOPEP AP1B1 AP1G1 AP1S3 APOOL APP ARHGAP26 ARHGAP27 ARHGAP28 ARHGEF12 ARHGEF26 ARHGEF28 ARHGEF3 ARHGEF38 ARID1B ARK2C ARMH1 ASCC3 ASXL1 ASXL2 ATAD1 ATG10 ATL1 ATP10B ATP11A ATP11C ATP12A ATP5MC2 ATP6V1H ATRNL1 ATRX ATXN2 AUTS2 BABAM2 BAHD1 BANK1 BBOF1 BCAR3 BCAS3 BCORL1 BICD1 BICDL1 BMP2K BMS1 BNIP3L BRINP3 BTC BTLA BTN1A1 BTNL3 BYSL C12orf42 C14orf39 C1QL4 C2CD4D C5 C6orf132 C8orf34 C9 CA10 CACNA1C CACNG6 CADM2 CAPN2 CAPNS1 CARD8 CAV1 CC2D2A CCDC102B CCDC117 CCDC14 CCDC144A CCDC171 CCDC91 CCR3 CCSER1 CD200R1 CD2AP CD36 CD99L2 CDC40 CDC42BPA CDH10 CDH12 CDH18 CDH19 CDH4 CDH8 CDH9 CDHR3 CDK15 CDKL4 CDYL CENPP CEP128 CEP152 CEP162 CEP250 CEP350 CEP57L1 CEP83 CEP89 CFAP210 CFAP299 CFAP44 CFAP52 CFAP61 CFAP77 CFLAR CGAS CHAMP1 CHRNB3 CHST11 CHST7 CHURC1-FNTB CLASP2 CLDN11 CLEC14A CLIC5 CLIC6 CLPTM1 CLSTN2 CNBD1 CNOT2 CNTLN CNTN4 CNTN5 CNTN6 CNTNAP2 COG5 COL25A1 COL4A3 COL4A4 COL6A6 COL8A2 COX7A2L CPA6 CPEB1 CPED1 CPLANE1 CPNE4 CPS1 CPT1A CR1 CRACD CRACDL CRB1 CREBBP CRISP1 CROCC CRTAC1 CRTAM CSMD1 CSMD3 CTNNA1 CTNNA2 CTNNA3 CTNND2 CTTNBP2 CWC22 CYLC1 CYP4F22 CYSTM1 CYTIP DAB1 DBX1 DCC DCDC1 DCHS2 DCLK1 DCTN1 DEFB119 DENND11 DERL3 DEUP1 DGKB DGKG DGKI DIAPH2 DLC1 DLEU7 DLG2 DLGAP1 DLL1 DMD DMGDH DMXL2 DNAAF9 DNAH1 DNAH5 DNAH7 DNAH9 DNAI3 DNAJC1 DNAJC21 DOCK11 DOCK7 DOK5 DOK6 DPH6 DPP10 DPY19L1 DRC11 DRD3 DROSHA DSC3 DSCAM EDA EDIL3 EFCAB13 EHMT1 EIF2S1 EIF3H EIPR1 ELFN1 ELK1 ELN EMCN EML5 EML6 EMX1 ENG ENOX1 ENOX2 ENPEP ENTHD1 EPB41L2 EPHA3 EPHA5 EPHA6 EPHA7 EPS15L1 EPS8L1 ERBB4 ERC1 ERG ERICH2 ESR2 ESRRG EVA1C EVI5 EXOC2 EYA1 EYA4 EYS FABP2 FAM110B FAM13A FAM156A FAM162B FAM174B FAM181B FAM20A FAM219A FAM222A FAM241A FAM81B FAP FARS2 FAS FBLN1 FBXL2 FBXL7 FBXW11 FER FFAR4 FGF12 FGF13 FGF14 FHOD3 FIGN FMN2 FNDC3B FOLH1 FOXN3 FOXP1 FOXP2 FOXP4 FRAS1 FRAT1 FRG1 FRMD3 FRMD4A FRMPD4 FRRS1L FRS3 FSTL5 FYB1 FZD8 GABRA3 GABRB1 GALNT11 GALNT13 GALNT7 GALNTL6 GAS2 GDA GDF7 GFRA2 GFRAL GIGYF2 GIPC2 GK GLIPR1 GMDS GML GNA14 GNAI1 GNB1 GOLGA4 GPATCH2 GPC3 GPC4 GPC5 GPC6 GPD2 GPR141 GPR149 GPR75-ASB3 GRIA2 GRID2IP GRIK2 GRIP1 GRK7 GRM1 GRM5 GRXCR1 GSK3B GSPT1 GSTM5 GTF2F2 GTPBP10 GUCY1A2 GUCY1B1 H4C9 HBG2 HCN1 HECW2 HERC5 HERC6 HHEX HLA-DRB1 HLCS HMBOX1 HNF4G HNMT HOMER1 HPD HPGDS HPRT1 HRH1 HS3ST1 HS6ST3 HSD17B11 HSPA12B HTATSF1 HTR4 HYDIN ICA1L IFT122 IGF2BP3 IKZF2 IL16 IL1RAP IL1RAPL2 IL21R ILDR1 IMMP2L IMMT INTS10 IPO5 IQCJ-SCHIP1 IQCM IRAG1 ITGA9 ITGAE ITGAX ITPKB ITSN2 JAGN1 JAK2 JMY JRKL KANK1 KAT6B KCNC2 KCNH5 KCNIP4 KCNJ3 KCNJ6 KCNK2 KCNMB4 KCNN1 KCNQ3 KCNT2 KCTD2 KCTD8 KIAA0825 KIAA1210 KIAA1217 KIF21A KIZ KLC4 KLF13 KLHL1 KLHL20 KLHL31 KMT2C KNTC1 KPNA3 KRT84 KRTAP17-1 LAIR1 LAMA2 LAMA3 LAMB1 LAMC2 LARGE1 LARS2 LASP1 LBX2 LDAF1 LEF1 LHFPL5 LHFPL6 LHX9 LINGO2 LMBR1 LMX1B LRBA LRFN5 LRMDA LRP1B LRRC1 LRRC2 LRRC28 LRRC4C LRRD1 LRRIQ3 LRRTM4 LSAMP LVRN MACROD2 MAGEC3 MAGI2 MALRD1 MAML3 MAMLD1 MAN1A1 MAP2 MAP3K13 MAP3K7CL MAP4K4 MAPDA MAPK10 MAPRE2 MAST2 MATR3 MBD5 MCCC1 MCF2L2 MCIDAS MCM8 MCTP1 MDGA2 MECOM MED12 MEI1 MEIKIN MEIS1 MGAM MGAT4A MGRN1 MGST1 MICAL2 MICU3 MIGA1 MINDY2 MKLN1 MLIP MMD MNX1 MOB1B MORC1 MOXD1 MRPL33 MRPS9 MRTFB MSI1 MSRA MSRB3 MSTO1 MT1G MTA3 MTAP MTMR1 MUC1 MYO1E MYO3A MYO3B MYOM1 MYT1L N4BP2L2 NAALADL2 NALCN NALF1 NALF2 NAV3 NBAS NBEA NBEAL2 NBPF11 NCALD NCAM2 NCK1 NCMAP NCOA3 NDFIP2 NDRG3 NDST3 NDST4 NDUFA12 NDUFS4 NECAB1 NEK10 NELL2 NET1 NEURL1B NFATC2 NFIA NFIX NFXL1 NGEF NHEJ1 NHLRC3 NHSL2 NID1 NKAIN2 NKAIN3 NKD1 NLGN4X NNT NOCT NOL4 NPRL3 NR2E1 NR6A1 NRCAM NRG1 NRG3 NRG4 NRP1 NRROS NRXN1 NRXN3 NSA2 NSD1 NSD3 NSG2 NTM NTRK2 NTRK3 NUAK1 NUBPL NUCKS1 NUDCD3 NUDT11 NUFIP2 NUGGC NUP98 NXNL2 OLA1 OLFML2A OR11H2 OR2F1 OR7D2 OR9Q1 ORC3 OSBPL1A OSER1 OSTM1 OTOGL PADI4 PALLD PALM2AKAP2 PAM PAN3 PAPSS2 PARD3B PAX5 PAX7 PCDH10 PCDH11X PCDH17 PCDH7 PCDH9 PCDHA1 PCLO PCMT1 PCSK5 PDCL2 PDE3A PDE4D PDE5A PDE7B PDE8A PDGFD PDK3 PDSS2 PDZD2 PEAK1 PEG10 PGBD5 PGM5 PGS1 PHACTR1 PHF7 PHLDB1 PHLPP1 PIBF1 PID1 PIEZO2 PIGL PIK3R5 PIR PITPNC1 PITX3 PIWIL3 PKHD1L1 PKNOX2 PLCB1 PLCL2 PLEKHD1 PLEKHM3 PLS1 PLS3 PMEL PMEPA1 PNMT PNPLA1 POLR2M POT1 PPARG PPFIA2 PPL PPP2R2B PRDM5 PRIM2 PRKAR1B PRKCQ PRKN PRKX PROK2 PRR27 PRRT1 PRTFDC1 PSMD1 PSMD10 PSTPIP2 PTBP3 PTCHD4 PTH2R PTP4A2 PTPN13 PTPN2 PTPN9 PTPRA PTPRD PTPRK PTPRQ PUM2 PURG PXDNL QTMAN RAB6A RAD23B RALY RANBP17 RAP1GDS1 RAP2A RAPGEF4 RAPGEF6 RARS2 RASAL2 RASGEF1B RBBP8 RBFOX1 RBM41 RBM46 RBPMS2 RDX REDIC1 REEP3 REV3L RFESD RFX2 RFX3 RFX7 RGS20 RGS22 RIC3 RIMS2 RIN2 RIPOR3 RLIM RNF145 RNF150 RNF20 RNF214 RNF220 RNGTT RO60 ROBO1 ROBO2 RORB RP1 RPA3 RPGRIP1L RPH3A RPL17-C18orf32 RPRD1A RPS6KA5 RSPH10B RSPH10B2 RUNX1 RYR2 RYR3 S100Z SAE1 SAMD12 SAMD4A SAR1B SARDH SBF2 SCAF4 SCAF8 SCAP SCD5 SCG5 SCGN SCIN SCN10A SCP2 SCUBE3 SDK1 SEC31B SELENOP SEMA3E SEMA6A SERP1 SERPINB7 SETBP1 SFMBT2 SFSWAP SGCZ SGIP1 SH2B1 SH2D4B SH3YL1 SIK2 SIRPG SIX2 SKA2 SKAP1 SKAP2 SKOR1 SLC13A5 SLC17A2 SLC17A3 SLC22A10 SLC25A53 SLC26A7 SLC2A9 SLC30A3 SLC35F2 SLC44A2 SLC4A10 SLC4A8 SLC7A6 SLC8A1 SLCO1A2 SLCO1B3 SLFN13 SMAD3 SMN1 SMN2 SMURF1 SMYD2 SNCAIP SNTB1 SNX12 SNX24 SNX3 SORBS2 SOS1 SOX6 SP100 SPAG1 SPAG16 SPATA18 SPEG SPESP1 SPIDR SPINK5 SPOCK3 SRGAP1 SRGAP2C SRRM3 SSBP3 SSR3 ST7 ST8SIA6 STAC STAG1 STAG2 STK24 STK32A STK32B STPG2 STRN STT3B STX16 STX8 STXBP5L STYK1 SUGCT SUN1 SYNE1 SYNJ1 SYT1 SYT17 TANGO6 TAOK3 TBC1D22A TBC1D5 TBC1D9 TBCE TBL1X TBL1XR1 TBL2 TBX4 TBXT TCAF1 TCF12 TCOF1 TCP11L1 TCTN3 TDO2 TENM3 TERB1 TET1 TFAP2B TFPI TGIF1 THSD4 THSD7B TLCD4-RWDD3 TLR1 TM4SF20 TM4SF4 TMBIM6 TMCC3 TMEM114 TMEM132C TMEM135 TMEM150B TMEM161B TMEM171 TMEM182 TMEM196 TMEM74 TMTC1 TNIK TNKS TNS2 TOMM20L TPK1 TRIM31 TRPC4 TRPC5 TRPM1 TRPM3 TRPS1 TSHR TSPEAR TTPA TUB TULP4 TUSC3 TXK TXNRD1 TYW1 TYW1B UACA UBE2J1 UBE4B UBL3 UBTD1 UNC5D UNC79 USH2A USP32 USP43 USP49 UST VAV2 VPS13A VPS13B VRK3 VSTM4 VTI1A VWA8 VWDE VWF WASHC4 WDPCP WDR25 WDR70 WDR72 WIPF2 WNT3 WNT3A WT1 WWTR1 XKRX XRN2 ZBTB20 ZBTB35 ZBTB44 ZBTB45 ZC3H6 ZDHHC15 ZFP2 ZFPM2 ZMYM1 ZNF227 ZNF282 ZNF365 ZNF366 ZNF385B ZNF396 ZNF41 ZNF426 ZNF730 ZNF804A ZNF883 ZPBP ZSWIM1
Column: 13148_2022_1239_MOESM1_ESM.xlsx-Table_S7-Unnamed_8
Caption: epigenetic differences linked with BC risk, we analyzed cancer-free breast tissue cores donated by **1**  Additional file 1. It includes subjects demographics and raw data in form of tables

Genes (25): ADSS1 AP1S3 BANK1 CFLAR CPLANE1 CPT1A CTNNA1 DLGAP1 EVI5 FAS FBXL2 FRAS1 ITPKB MAGI2 MORC1 NFIA NNT PDCL2 PRTFDC1 RBPMS2 REDIC1 RFESD SP100 SPAG16 TGIF1
Column: 13148_2022_1239_MOESM1_ESM.xlsx-Table_S10-Table_S10_Overlapping_genes_between_the_aberrant_DNA_methylation_in_high-risk_breast_and_breast_cancer-related_DNA_methylation_signatures
Caption: epigenetic differences linked with BC risk, we analyzed cancer-free breast tissue cores donated by **1**  Additional file 1. It includes subjects demographics and raw data in form of tables

Genes (11): ABLIM1 CDK15 CPT1A ELN KIAA1217 LASP1 MAPK10 MCF2L2 MECOM NRP1 SH3YL1
Column: 13148_2022_1239_MOESM1_ESM.xlsx-Table_S10-Unnamed_1
Caption: epigenetic differences linked with BC risk, we analyzed cancer-free breast tissue cores donated by **1**  Additional file 1. It includes subjects demographics and raw data in form of tables

Genes (26): AHRR C12orf42 CDH4 CLEC14A CSMD3 DBX1 DLEU7 FMN2 GRM1 MAML3 MCF2L2 NCALD PAX5 PCDH17 PHACTR1 PRKAR1B PRRT1 RBFOX1 RGS20 RGS22 RNF220 RYR2 TMEM132C TMEM196 WNT3A WT1
Column: 13148_2022_1239_MOESM1_ESM.xlsx-Table_S10-Unnamed_2
Caption: epigenetic differences linked with BC risk, we analyzed cancer-free breast tissue cores donated by **1**  Additional file 1. It includes subjects demographics and raw data in form of tables

Genes (36): ARK2C ASCC3 BCAS3 CADM2 EML5 EPHA3 EPHA6 ERBB4 FOXP1 FOXP2 GAS2 GNB1 HERC6 LRRTM4 MYT1L NAV3 NDUFA12 PCDH17 PCLO PDE3A PDGFD PIGL PRKCQ RASAL2 RIMS2 ROBO1 RPRD1A SKAP2 ST7 TRPS1 UACA VPS13B WDPCP WWTR1 ZNF804A ZPBP
Column: 13148_2022_1239_MOESM1_ESM.xlsx-Table_S10-Unnamed_3
Caption: epigenetic differences linked with BC risk, we analyzed cancer-free breast tissue cores donated by **1**  Additional file 1. It includes subjects demographics and raw data in form of tables

Genes (203): AARD ABCC8 ADGRG4 ANGPT2 APCDD1L ARID5A ARSH ATP6V0A4 B4GALNT4 BMX BUB1B C1QL1 C2CD4A C2orf72 CABYR CAMK2B CASKIN1 CCDC160 CD38 CDCA7L CDH12 CELSR2 CETP CHDH CHMP4C CHRM1 CHRNB2 CIMIP2C CLDN10 CLDN4 CLUL1 COBL COL28A1 CRABP1 CRISPLD1 CTNND2 CTSV CXADR CXCR4 CYP4F11 DACH2 DAPL1 DEGS2 DEUP1 DIRAS1 DISP3 DLGAP5 DMBT1 DNAJC22 DNM3 DOK7 DUSP9 EDAR ELAPOR1 ELL3 EMILIN3 ENTPD2 EPCAM EPHA3 EPHB3 EPHX4 EPN3 ERBB3 ESPL1 ETV4 FAM111B FAM227B FBLL1 FBN3 FBXL16 FHDC1 FLRT2 FOXI1 FZD1 GABRE GAL3ST1 GALR1 GCKR GINS2 GLB1L2 GRIA1 GRIA4 H2AC25 HEPACAM2 HIF3A HJURP HNF4G HP HS3ST4 HS6ST2 ICAM5 IGFBP1 IGSF3 IL17B IL22RA2 IL6 ILDR1 INSYN2B KCNF1 KCNQ5 KCNS1 KDF1 KIF18A KIT LAD1 LAMA1 LCT LOC102724197 LRRC56 LRRC8E LRRN1 LYPD3 MAGEB4 MANEAL MAPK4 MARVELD2 MB MISP MPO MUC3A MYC MYO5B MYOCD MYRF NALCN NEFH NEURL1 NGEF NOX4 NRG3 OGDHL OLR1 OTOF OXGR1 PADI2 PALM2AKAP2 PHLDA1 PIANP PLCH1 PLCXD3 PLEK2 PMAIP1 PODNL1 POU3F3 PPP2R1B PRR36 PRRG4 PTGIR PTK7 RAB11FIP4 RAB25 RAB36 RAP1GAP RHPN2 RNF128 RNF43 ROBO2 ROPN1 RPS18 SAA2 SBK1 SDK2 SELENOV SEMA3A SEZ6L2 SGO1 SHROOM3 SKA1 SLC12A1 SLC12A2 SLC13A2 SLC5A1 SLC6A14 SLCO1A2 SMIM35 SNX32 SPATA9 SPDEF SPTBN2 SRCIN1 ST6GAL2 STPG2 SUSD3 SVOPL TENM2 TGM5 TMC4 TMEM101 TMEM210 TMEM229B TMEM52B TMPRSS13 TRIM9 TRPC3 TTC22 TTK TTYH1 UGT8 UMODL1 USP50 VIP WWC1 ZBTB8B
Column: 13148_2022_1239_MOESM1_ESM.xlsx-Table_S12-Table_S12_Age-related_differentially_expressed_transcripts_in_normal_breast_tissues_donated_at_two_subsequential_donation_times_D1_and_D2
Caption: epigenetic differences linked with BC risk, we analyzed cancer-free breast tissue cores donated by **1**  Additional file 1. It includes subjects demographics and raw data in form of tables

Genes (232): ADAM22 ADAMTS3 ADAMTSL1 AGBL1 ALDH1A1 ALDH1A2 AMOTL1 AMZ2 ANK2 ANKS1B ANO2 ANO4 AR ARB2A ARHGAP24 ARHGAP42 ARHGEF38 ATOSA ATRNL1 BBS9 BMP5 CADM1 CALB1 CALN1 CAPZA2 CASP7 CCDC13 CCDC158 CCDC172 CD163L1 CD99L2 CFAP299 CFAP43 CHCHD6 CIMIP6 CLN8 CLPB CLSTN2 CNTN5 CNTNAP2 COL4A5 COMMD10 CPA5 CPNE4 CPNE8 CPO CSMD1 CSMD3 CSNK1G3 CTNNA2 CTTNBP2NL CYP2J2 CYP7B1 DCHS2 DENND4C DGAT2L6 DGKB DLG2 DNHD1 DNM3 DPP10 EDA EFNA4-EFNA3 ENTHD1 EPHA3 EYA1 EYS FBXL5 FGF12 FLRT2 FOCAD FOXP2 FPGT-TNNI3K FRMD7 GABRA2 GABRA6 GABRB1 GABRB3 GALK2 GALNT5 GLRA2 GNG12 GPAM GPR137C GRIA4 GRID2 GRIN2B GRIP1 GRM5 GRXCR1 GTF3C1 HGF IL1RAPL1 INPP4B KCND2 KCNH1 KCNH7 KCNIP4 KCNQ5 KHDRBS2 KIAA0319L KLHL1 KLHL4 KPNA5 LEKR1 LHFPL2 LINGO2 LMX1A LONRF3 LRRC4C LSAMP MAGEC3 MAP2K4 MAP3K21 MAP7D3 MBD2 ME1 MEGF10 MRPS27 MYLK NAALADL2 NAV3 NBEA NCEH1 NCK2 NCOA1 NEDD4 NEK11 NELL1 NKAIN3 NLGN1 NPAS3 NRCAM NREP NRG3 NRXN1 NRXN3 NTRK3 NYAP1 OPALIN OSBPL10 PALS2 PARD3B PCDH11X PCDH15 PDE1C PDE4D PGGT1B PIK3C2G PLCL1 PLEKHA1 PLXDC2 PRKG1 PRKN PRR16 PTPRM PXDNL RAB3GAP1 RAB6B RALGAPA2 RANBP9 RASA1 RBFOX1 RBM41 RELN RGS17 RGS3 RGS6 RHBDL3 RNF180 RNF216 RORB RRP15 RSRC1 RYR2 SACM1L SDK1 SELPLG SEMA6D SERPINB10 SGCD SGCE SHC3 SLAIN1 SLC14A2 SLC16A7 SLC25A26 SLC26A5 SLC4A10 SLC9A6 SMARCA2 SNCA SNCAIP SNTG2 SPEG SPHKAP SPOCK1 STAG2 STON1 STXBP5L SUCLG2 SYNRG TAFA1 TANC1 TAS2R1 TEAD1 TES TFDP2 TM9SF3 TMA16 TMCO5A TMEM117 TMEM132D TMEM161B TMEM163 TMEM178B TMEM232 TMPRSS15 TNIK TNRC6B TPD52L1 TRHDE TRHR TYR WDFY3 YLPM1 ZBTB20 ZNF235 ZNF407 ZNF521 ZNF704 ZNF81
Column: 13148_2022_1239_MOESM1_ESM.xlsx-Table_S14-Unnamed_4
Caption: epigenetic differences linked with BC risk, we analyzed cancer-free breast tissue cores donated by **1**  Additional file 1. It includes subjects demographics and raw data in form of tables

Genes (235): ADAM22 ADAMTS3 ADAMTSL1 AGBL1 ALDH1A1 ALDH1A2 AMOTL1 AMZ2 ANK2 ANKS1B ANO2 ANO4 AR ARB2A ARHGAP24 ARHGAP42 ARHGEF38 ATOSA ATRNL1 BBS9 BMP5 CADM1 CALB1 CALN1 CAPZA2 CASP7 CCDC13 CCDC158 CCDC172 CD163L1 CD99L2 CFAP299 CFAP43 CHCHD6 CIMIP6 CLN8 CLPB CLSTN2 CNTN5 CNTNAP2 COL4A5 COMMD10 CPA5 CPNE4 CPNE8 CPO CSMD1 CSMD3 CSNK1G3 CTNNA2 CTTNBP2NL CYP2J2 CYP7B1 DCHS2 DENND4C DGAT2L6 DGKB DLG2 DNHD1 DNM3 DPP10 EDA EFNA4-EFNA3 ENTHD1 EPHA3 EYA1 EYS FBXL5 FGF12 FLRT2 FOCAD FOXP2 FPGT-TNNI3K FRMD7 GABRA2 GABRA6 GABRB1 GABRB3 GALK2 GALNT5 GLRA2 GNG12 GPAM GPR137C GRIA4 GRID2 GRIN2B GRIP1 GRM5 GRXCR1 GTF3C1 HGF IL1RAPL1 INPP4B IQCJ-SCHIP1 KCND2 KCNH1 KCNH7 KCNIP4 KCNQ5 KHDRBS2 KIAA0319L KLHL1 KLHL4 KPNA5 LEKR1 LHFPL2 LINGO2 LMX1A LONRF3 LRRC4C LSAMP MAGEC3 MAP2K4 MAP3K21 MAP7D3 MBD2 ME1 MEGF10 MRPS27 MYLK NAALADL2 NAV3 NBEA NCEH1 NCK2 NCOA1 NEDD4 NEK11 NELL1 NKAIN3 NLGN1 NPAS3 NRCAM NREP NRG3 NRXN1 NRXN3 NTRK3 NYAP1 OPALIN OSBPL10 PALS2 PARD3B PCDH11X PCDH15 PDE1C PDE4D PGGT1B PIK3C2G PLCL1 PLEKHA1 PLXDC2 PRKG1 PRKN PRR16 PTPRM PXDNL RAB3GAP1 RAB6B RALGAPA2 RANBP9 RASA1 RBFOX1 RBM41 RELN RGS17 RGS3 RGS6 RHBDL3 RNF180 RNF216 RORB RRP15 RSRC1 RYR2 SACM1L SDK1 SELPLG SEMA6D SERPINB10 SGCD SGCE SHC3 SLAIN1 SLC14A2 SLC16A7 SLC25A26 SLC26A5 SLC4A10 SLC9A6 SMARCA2 SNAP91 SNCA SNCAIP SNTG2 SPEG SPHKAP SPOCK1 STAG2 STON1 STXBP5L SUCLG2 SYNRG TAFA1 TANC1 TAS2R1 TBATA TEAD1 TES TFDP2 TM9SF3 TMA16 TMCO5A TMEM117 TMEM132D TMEM161B TMEM163 TMEM178B TMEM232 TMPRSS15 TNIK TNRC6B TPD52L1 TRHDE TRHR TYR WDFY3 YLPM1 ZBTB20 ZNF235 ZNF407 ZNF521 ZNF704 ZNF81
Column: 13148_2022_1239_MOESM1_ESM.xlsx-Table_S14-Unnamed_7
Caption: epigenetic differences linked with BC risk, we analyzed cancer-free breast tissue cores donated by **1**  Additional file 1. It includes subjects demographics and raw data in form of tables

Genes (233): ADAM22 ADAMTS3 ADAMTSL1 AGBL1 ALDH1A1 ALDH1A2 AMOTL1 AMZ2 ANK2 ANKS1B ANO2 ANO4 AR ARB2A ARHGAP24 ARHGAP42 ARHGEF38 ATOSA ATRNL1 BBS9 BMP5 CADM1 CALB1 CALN1 CAPZA2 CASP7 CCDC13 CCDC158 CCDC172 CD163L1 CD99L2 CFAP299 CFAP43 CHCHD6 CIMIP6 CLN8 CLPB CLSTN2 CNTN5 CNTNAP2 COL4A5 COMMD10 CPA5 CPNE4 CPNE8 CPO CSMD1 CSMD3 CSNK1G3 CTNNA2 CTTNBP2NL CYP2J2 CYP7B1 DCHS2 DENND4C DGAT2L6 DGKB DLG2 DNHD1 DNM3 DPP10 EDA ENTHD1 EPHA3 EYA1 EYS FBXL5 FGF12 FLRT2 FOCAD FOXP2 FPGT-TNNI3K FRMD7 GABRA2 GABRA6 GABRB1 GABRB3 GALK2 GALNT5 GLRA2 GNG12 GPAM GPR137C GRIA4 GRID2 GRIN2B GRIP1 GRM5 GRXCR1 GTF3C1 HGF IL1RAPL1 INPP4B IQCJ-SCHIP1 KCND2 KCNH1 KCNH7 KCNIP4 KCNQ5 KHDRBS2 KIAA0319L KLHL1 KLHL4 KPNA5 LEKR1 LHFPL2 LINGO2 LMX1A LONRF3 LRRC4C LSAMP MAGEC3 MAP2K4 MAP3K21 MAP7D3 MBD2 ME1 MEGF10 MRPS27 MYLK NAALADL2 NAV3 NBEA NCEH1 NCK2 NCOA1 NEDD4 NEK11 NELL1 NKAIN3 NLGN1 NPAS3 NRCAM NREP NRG3 NRXN1 NRXN3 NTRK3 NYAP1 OPALIN OSBPL10 PARD3B PCDH11X PCDH15 PDE1C PDE4D PGGT1B PIK3C2G PLCL1 PLEKHA1 PLXDC2 PRKG1 PRKN PRR16 PTPRM PXDNL RAB3GAP1 RAB6B RALGAPA2 RANBP9 RASA1 RBFOX1 RBM41 RELN RGS17 RGS3 RGS6 RHBDL3 RNF180 RNF216 RORB RRP15 RSRC1 RYR2 SACM1L SDK1 SELPLG SEMA6D SERPINB10 SGCD SGCE SHC3 SLAIN1 SLC14A2 SLC16A7 SLC25A26 SLC26A5 SLC4A10 SLC9A6 SMARCA2 SNAP91 SNCA SNCAIP SNTG2 SPEG SPHKAP SPOCK1 STAG2 STON1 STXBP5L SUCLG2 SYNRG TAFA1 TANC1 TAS2R1 TBATA TEAD1 TES TFDP2 TM9SF3 TMA16 TMCO5A TMEM117 TMEM132D TMEM161B TMEM163 TMEM178B TMEM232 TMPRSS15 TNIK TNRC6B TPD52L1 TRHDE TRHR TYR WDFY3 YLPM1 ZBTB20 ZNF235 ZNF407 ZNF521 ZNF704 ZNF81
Column: 13148_2022_1239_MOESM1_ESM.xlsx-Table_S14-Unnamed_8
Caption: epigenetic differences linked with BC risk, we analyzed cancer-free breast tissue cores donated by **1**  Additional file 1. It includes subjects demographics and raw data in form of tables

Genes (65): ACBD7 APELA APLN ARPP21 ASB5 BARX1 C2CD4A C8B CA6 CALML3 CCL24 CRISP2 CTXND1 CWH43 CXCL13 CXCL6 CYP24A1 DACH2 DAPL1 DCX DIO2 ECEL1 ESCO2 FCER2 FEZF2 FGF8 FOXI3 GABRR1 HBG2 KCNJ13 KIAA1210 KRT77 LILRA6 LILRB5 LPAR3 LPO MAG MAGEB4 MEPE MMP10 MMP3 MS4A6E NEK2 NMU NPY2R NXF3 OPRPN PBK PRAME PROK2 PRSS21 PRSS51 SACK1A SBK3 SERPINA12 SLC12A1 SLC22A12 SLC39A12 SULT1C2 SYNDIG1L SYT13 TNNT1 TPSD1 TRDN UNC5D
Column: 13148_2022_Article_1239.nxml--Gene_name
Caption: for DCX, the transcriptional changes detected between high- and average-risk breasts listed in Table **2**  The 20 most differentially methylated regions between the high- and average-risk breast tissuesSNTB1ARHGAP28PHACTR1KRTAP21-4PDPP10AFF1CLASP2LINC01881LAMA2NUBPLADGRA2C1orf228CHST7ADSSL1ICA1LMUC1HSPA12BOR9Q1MAST2PRKAR1B

Genes (18): ADGRA2 ADSS1 AFF1 ARHGAP28 ARMH1 CHST7 CLASP2 DPP10 HSPA12B ICA1L LAMA2 MAST2 MUC1 NUBPL OR9Q1 PHACTR1 PRKAR1B SNTB1
Column: 13148_2022_Article_1239.nxml--Gene_Name

Paper: PMC8830042 (part 3 of 3)
